Source: Rummagene, which extracts columns of genes from supplementary tables. Genes are given as human symbols even where the study used another organism, and not in the table's order.

Genes (11): QKI, TCF7L2, CARD11, TGFBR2, RNF43, JAK3, BCORL1, BRAF, NRAS, KRAS, BCOR
Column: 12967_2020_Article_2373.nxml--Gene
Caption: were 90 recurrent mutations in 85 genes, of which the most frequent ones were p.E**3**  Hotspot mutations in colorectal cancer casesTotalKRASp.G13Dp.Q61Hp.A146TNRASBRAFTCF7L2RNF43TGFBR2QKICARD11BCORL1JAK3BCOR

Genes (6): MLH1, MSH6, POLD1, PMS2, MSH3, POLE
Column: 12967_2020_2373_MOESM1_ESM.xlsx-Table_S1-Alter_gene
Caption: consistent with those by MSI-PCR. The overall percent agreement (OPA) relative to MSI-PCR was **1**  Additional file 1: Table S1. Alterations in two pMMR samples which were considered MSI-H by USCI-msi. Table S2. Gene enrichment in MSI-H or MSS cases. Genes with ten or more alterations in the colorectal cancer cases are listed. Genes with alterations only in MSI-H cases are in bold

Genes (45): EPHA5, ARID1A, RNF43, CREBBP, ANKRD11, NOTCH2, KDM5A, KDM5C, CARD11, ZFHX3, APC, LRP1B, AMER1, IGF1R, SPTA1, PIK3CA, MST1, PIK3R2, MED12, TP53, KMT2C, KMT2B, FAT1, BRCA2, SLIT2, SMARCA4, POLE, ARID1B, FBXW7, GLI1, GNAS, BCORL1, KRAS, TGFBR2, NCOR1, KMT2D, PTPRS, TCF7L2, TSC1, PTCH1, SMAD4, CASP8, RANBP2, NOTCH3, GRIN2A
Column: 12967_2020_2373_MOESM1_ESM.xlsx-Table_S2-Unnamed_0

Paper: PMC7257555
